Paper: PMC12770440
Gene lists read by software from the paper's tables and supplementary files (Rummagene). Names were converted to human gene symbols, whatever the organism studied; row order is not kept.

Column: 41598_2025_29692_MOESM3_ESM.pdf-0-Surface; 41598_2025_29692_MOESM8_ESM.pdf-0-Surface
Genes (17): CCR4, CCR6, CCR7, CD14, CD19, CD27, CD34, CD38, CD4, CD8A, CXCR3, CXCR5, IL3RA, IL7R, KLRB1, NCAM1, PTPRC
